Paper: PMC7692841
Source: Rummagene, which extracts columns of genes from supplementary tables. Genes are given as human symbols even where the study used another organism, and not in the table's order.

Column: biomolecules-10-01503.nxml--Name
Caption: (Figure 1A). All residue numbers are given for the human proteins unless stated otherwise (**Table 1**)  Subunits of BRCA1-A and BRISC complex, and binding partnersABRAXASABRO1BRCC36BREMERIT40RAP80BRCA1SHMT2α
Genes (7): ABRAXAS2, BABAM1, BABAM2, BRCA1, BRCC3, SHMT2, UIMC1
